Paper: PMC8767100
Source: Rummagene, which extracts columns of genes from supplementary tables. Genes are given as human symbols even where the study used another organism, and not in the table's order.

Column: fvets-08-775490.nxml--Unnamed_1
Caption: 1. According to the degree value, the top 20 hub genes were screened out (**Table 2**)  Top 20 hub genes of L. aureum antioxidant PPI networkPTGS2PPARGESR1EGFRERBB2ABCB1CYP1A1CYP1A2NQO1ABCG2ARAKR1B1CYP19A1IGF1RAHRINSRMMP2PRKCAMPOPRKCBPTPN1
Genes (21): CYP1A2 PPARG CYP1A1 AHR EGFR ERBB2 ABCG2 PRKCB NQO1 PTPN1 AKR1B1 MPO MMP2 ESR1 PRKCA INSR ABCB1 PTGS2 AR CYP19A1 IGF1R

Column: Table_2.XLSX-string_interactions_1-node1; Table_2.XLSX-string_interactions_1-node2
Caption: lowest combined score between nodes was 0.4, while the highest combined score was 0.999 (**Supplementary File 1**)  The PPI network analysis results  Click here for additional data file
Genes (66): CYP19A1 HSD11B2 ALOX15B MAOA MBNL2 MMP3 TACR1 PRKCA OPRM1 CYP1B1 PTPN2 DYRK1A EGFR MPO CA3 PTGS1 NOX4 CA1 PRSS1 ABCB1 CNR2 CNR1 PTPN1 CYP1A2 ALOX15 GLO1 PRKCG ERBB2 AHR MAPT NQO1 PRKCB CYP1A1 AKR1A1 ABCC3 KDM4C PTGS2 MMP2 ESR1 XDH NR1H2 FAAH ALOX5 AKR1B10 CBR3 MAOB ABCC1 OPRD1 ABCC2 CDK1 AR SLC6A2 MMP12 IGF1R PLA2G1B INSR AKR1B1 MMP1 PRKCQ PPARG NR1H3 MMP13 PPARD PRKCD ABCG2 CBR1
